Paper: PMC8930508
Source: Rummagene, which extracts columns of genes from supplementary tables. Genes are given as human symbols even where the study used another organism, and not in the table's order.

Column: can-21-2297_supplementary_table_1_suppst1.docx-0-Subtype
Caption: Click here for additional data file
Genes (5): PTGER1, PTGER3, PTGER4, PTGIS, TBXA2R
